Paper: PMC11456517
Source: Rummagene, which extracts columns of genes from supplementary tables. Genes are given as human symbols even where the study used another organism, and not in the table's order.

Column: DataSheet1.docx-1-5
Genes (5): C4A, C2, C6, C3, C5

Column: DataSheet1.docx-1-6
Genes (5): C6, C3, C2, C7, C4A

Column: DataSheet1.docx-1-7
Genes (6): C2, C4A, C6, C3, C5, C7

Column: DataSheet1.docx-1-8
Genes (6): C4A, C3, C6, C7, C9, C5

Column: DataSheet1.docx-1-9; DataSheet1.docx-1-10
Genes (7): C12orf57, C4A, C9, C5, C6, C3, C7

Column: DataSheet1.docx-1-11
Genes (6): C6, C7, C3, C9, C5, C12orf57

Column: DataSheet1.docx-1-12
Genes (6): C6, C5, C3, C9, SUPT20H, C7

Column: DataSheet1.docx-1-13
Genes (7): SUPT20H, C4A, C6, C5, C12orf57, C7, C9

Column: DataSheet1.docx-1-14
Genes (8): C4A, C12orf57, C5, C7, C6, SUPT20H, C9, PLAC8

Column: DataSheet1.docx-2-Cluster
Genes (10): C12orf57, C4A, C3, C7, C6, C9, PLAC8, SUPT20H, C5, C2
